Paper: PMC11858737
Gene lists read by software from the paper's tables and supplementary files (Rummagene). Names were converted to human gene symbols, whatever the organism studied; row order is not kept.

Column: nursrep-15-00033.nxml-Table_1-Factor; nursrep-15-00033.nxml-Table_2-Factor
Genes (7): F7, F2, ATP5PF, F5, F3, F9, F8
